Paper: PMC8346558
Source: Rummagene, which extracts columns of genes from supplementary tables. Genes are given as human symbols even where the study used another organism, and not in the table's order.

Column: 41467_2021_24967_MOESM7_ESM.xlsx-MR_Peaks_FIMO-MotifName; 41467_2021_24967_MOESM7_ESM.xlsx-MR_Peaks_Summary-MotifName; 41467_2021_24967_MOESM7_ESM.xlsx-GR_Peaks_FIMO-MotifName; 41467_2021_24967_MOESM7_ESM.xlsx-GR_Peaks_Summary-MotifName
Caption: We showed that MEME analysis on the top-**5**  Supplementary Data 5
Genes (366): ALX3, AR, ATF4, ATF7, BARHL2, BARX1, BATF3, BCL6B, BHLHE22, BHLHE23, BHLHE40, BHLHE41, BSX, CDX1, CDX2, CEBPA, CEBPB, CEBPD, CEBPE, CEBPG, CENPB, CLOCK, CREB1, CREB3, CREB3L1, CTCF, CUX1, CUX2, DBP, DLX6, DMRT3, DUX4, DUXA, E2F1, E2F2, E2F3, E2F4, E2F6, E2F7, E2F8, EBF1, EGR1, EGR2, EGR3, EGR4, EHF, ELF1, ELF3, ELF4, ELF5, ELK1, ELK3, ELK4, EMX1, EMX2, EN1, EN2, EOMES, ERF, ERG, ESR1, ESR2, ESRRA, ESRRB, ESX1, ETS1, ETV1, ETV2, ETV3, ETV4, ETV5, ETV6, EVX1, EVX2, FEV, FIGLA, FLI1, FOS, FOSL1, FOSL2, FOXA1, FOXB1, FOXC1, FOXC2, FOXD1, FOXD2, FOXF2, FOXG1, FOXH1, FOXI1, FOXL1, FOXO3, FOXO4, FOXO6, FOXP1, FOXP2, FOXP3, GABPA, GATA2, GATA3, GATA5, GBX1, GBX2, GCM1, GCM2, GLI2, GLIS1, GLIS2, GLIS3, GMEB2, GRHL1, GSC, GSC2, GSX1, GSX2, HES5, HES7, HESX1, HEY1, HEY2, HIC2, HINFP, HLF, HLTF, HMBOX1, HNF1A, HNF1B, HNF4A, HNF4G, HOXA10, HOXA13, HOXA2, HOXA5, HOXB13, HOXB2, HOXB3, HOXC10, HOXC11, HOXC12, HOXC13, HOXD11, HOXD12, HOXD13, HSF1, HSF2, HSF4, ID4, INSM1, IRF1, IRF2, IRF7, IRF8, IRF9, ISL2, ISX, JDP2, JUN, JUNB, JUND, KLF13, KLF14, KLF16, KLF5, LBX1, LBX2, LEF1, LHX2, LHX6, LHX9, LIN54, LMX1A, LMX1B, MAFF, MAFG, MAFK, MAX, MEF2A, MEF2B, MEF2C, MEF2D, MEIS1, MEIS2, MEIS3, MEOX1, MEOX2, MGA, MIXL1, MLX, MLXIPL, MNT, MNX1, MSC, MSX1, MSX2, MTF1, MYBL1, MYBL2, MYF6, NEUROD2, NEUROG2, NFAT5, NFATC1, NFATC2, NFATC3, NFE2, NFE2L2, NFIA, NFIL3, NFIX, NFKB1, NFKB2, NFYA, NFYB, NHLH1, NKX2-3, NKX2-8, NKX3-1, NKX3-2, NKX6-1, NKX6-2, NOTO, NR2C2, NR2F1, NR3C1, NR3C2, NR4A2, NRF1, NRL, OLIG1, OLIG2, OLIG3, ONECUT1, ONECUT2, ONECUT3, OTX1, OTX2, PAX1, PAX3, PAX4, PAX5, PAX7, PAX9, PBX1, PDX1, PHOX2A, PITX3, PKNOX1, PKNOX2, PLAG1, POU1F1, POU2F1, POU2F2, POU3F1, POU3F2, POU3F3, POU3F4, POU4F1, POU4F2, POU4F3, POU5F1B, POU6F1, POU6F2, PPARG, PRDM1, PROP1, PROX1, PRRX1, RARA, RAX, RAX2, REL, RELA, REST, RFX2, RFX3, RFX4, RFX5, RHOXF1, RORA, RREB1, RUNX1, RUNX2, RUNX3, RXRB, RXRG, SCRT1, SCRT2, SHOX, SMAD3, SNAI2, SOX21, SOX4, SOX8, SOX9, SP1, SP2, SP3, SP4, SP8, SPDEF, SPI1, SPIB, SPIC, SREBF1, SREBF2, SRF, SRY, STAT1, STAT3, TBP, TBR1, TBX1, TBX15, TBX19, TBX2, TBX20, TBX21, TBX4, TBX5, TBXT, TCF3, TCF4, TCF7L2, TEAD1, TEAD3, TEAD4, TEF, TFAP2A, TFAP2B, TFAP2C, TFAP4, TFCP2, TFE3, TFEB, TFEC, TGIF1, TGIF2, THAP1, TP53, TP63, TP73, UNCX, USF1, USF2, VAX1, VAX2, VENTX, VSX1, VSX2, XBP1, YY1, YY2, ZBED1, ZBTB18, ZBTB33, ZBTB7A, ZBTB7B, ZBTB7C, ZEB1, ZIC1, ZIC3, ZIC4, ZNF143, ZNF263, ZNF410, ZNF740
